Paper: PMC11844005
Source: Rummagene, which extracts columns of genes from supplementary tables. Genes are given as human symbols even where the study used another organism, and not in the table's order.

Column: 12967_2025_6203_MOESM2_ESM.xlsx-Protein-Unnamed_1
Genes (946): TUBB1, TLE7, HLA-A, LRRC39, ZNF85, A2ML1, FCN3, SFTPB, PVR, C1RL, ANPEP, ART3, NDUFS1, RELN, POR, F2, PTPN4, MST1, CD248, CA2, MYL1, RPL8, MYL6B, KRT5, ENO1, GLCCI1, MASP2, SYNM, KRT19, HNRNPA2B1, MAN2A1, TAGLN2, C8B, NSUN2, MVK, MAPK10, GPLD1, ANG, ST6GALNAC1, B4GALT1, LDHA, THBS4, F9, MADCAM1, UBE2L5, CPSF4L, CNTN3, SBSN, TGFB1, ARMH3, DBH, TTLL2, SERPINC1, FASN, LGALS7B, TST, DDX5, KRT2, ABRACL, MBL2, RAN, DDB1, CALM2, MRC1, PSMD6, CDC5L, OLFML3, EXT2, CHL1, PCYOX1, FCN2, THBS1, PSMD14, F5, GSTO1, IQGAP1, ACOX1, DAG1, GP1BA, C4B_2, C3, PTPRF, ARHGDIA, NSFL1C, COLEC10, HNRNPUL2, G3BP1, KRT23, LGALS8, PROS1, RPL28, LILRB1, CDH5, F11R, F7, MUC1, FABP1, SNX9, IDE, RANGAP1, PPIB, USP26, IL6ST, PROCR, PSME2, AGPAT3, CAMP, PRTN3, PTPRM, CAPG, WRAP73, HYOU1, CDH2, CRTAC1, PFKL, AFM, ADAMTSL2, S100A12, MCAM, FCGBP, SEMA4B, SCFD1, HNRNPL, MGP, PKM, DHRS9, GPI, LCN2, SLC27A4, ARG1, ARHGDIB, RPL3, FLG, LILRB5, SH3BGRL, FGFR1, C6, TLN1, CLIC1, ANTXR2, GC, CSE1L, TALDO1, POP7, EDC3, ICAM1, SF3B1, RAB11A, S100A9, SLC7A3, TUFM, RACK1, CCN6, PSMC2, CCDC194, IGLL5, MIPOL1, TXN, BCAM, H4C16, NRP1, EPPK1, MUCL1, OLFM1, SPTAN1, HSPA5, CTSC, ADCY6, VSIG4, HSPD1, NCAM2, SULT2B1, ESYT1, VDAC1, TREML1, BRINP1, KRT7, PGM2, PA2G4, PADI1, PSMA5, MPO, ACTR2, CAPN1, CDH13, APOF, PSMB6, ADIPOQ, UMOD, CST3, PTBP3, ORM1, CLEC11A, MAT2A, PLEK, IGFBP5, SERPINH1, PGAM5, DDOST, NONO, PTBP1, LRRC32, IGFBP1, RCC2, ENG, ICAM3, HSD17B4, IARS2, PARVB, EIF3M, PTPRJ, FNDC9, LUM, VASP, AMBP, PCOLCE, CPB2, CNTN4, C8A, EPRS1, RPS18, MYO9B, HSPA1B, SLC3A2, DSC1, APOC3, YWHAE, VCAN, PRSS8, MAN2A2, TTR, ECM1, MMP7, EXTL2, ZNF197, SPP1, DSG1, CORO1A, GSR, MEGF8, AHCY, ERAP1, QARS1, FLG2, THSD7A, LGALS3BP, CNDP1, PROZ, UTRN, NDUFV2, CSTA, HPSE, KRT6B, DDO, KRT9, IGFBP3, PFKM, PGLYRP2, PPP1R13L, DSC3, ZNF467, APCS, ICOSLG, VPS52, PON1, CP, CD163, ADAM15, PLOD1, PODXL, ITGB3, H1-4, CD109, TYMP, SFPQ, NAGPA, TPI1, RPL13, ACADVL, SMPD1, KRT16, CSTB, EFEMP1, CNIH2, CDK20, CAND1, PON3, SERPINF1, KRT6A, F8, ARF4, KRTDAP, PCDH12, RPS3, CLUH, SEZ6L2, ACSL4, GANAB, KRT78, ICAM2, A2M, BCHE, FUCA2, H6PD, PRDX1, SEPTIN8, C9, CST6, EEA1, DDX39B, SUGT1, TOM1, PDLIM1, DNAAF9, C18orf63, PEBP4, VCAM1, APOE, HRNR, PPIA, EEF1A1, TGFBR3, GP1BB, HCN1, HPX, GALNT2, CPN1, CA11, CTSZ, SOD3, TNR, SERPINB10, LBP, PRCP, MASP1, SERPIND1, PKP1, DPP4, LOC100653049, ZHX3, NID1, CAT, BRWD3, EPX, SRGN, ERP29, ACAT1, GNPTG, MMP1, FSTL1, NIBAN2, FETUB, UFM1, PI16, MARCO, TF, ERO1B, YWHAQ, ALCAM, SERPINA11, PDHA1, KRT80, RPL22, GSTP1, PCDH18, PLA2G4B, CRYAB, RAB5B, DCN, SLC4A1, FLNA, MAN1C1, ALDOB, ASGR2, PLTP, EIF4A1, CHI3L1, ST3GAL4, CKB, INHBE, HEG1, SVEP1, LSAMP, OMD, NUCB1, GHR, HNRNPM, FITM1, IARS1, LYPLA1, TFRC, SERPINA4, AHNAK, CD84, KRT14, PSMB8, CLC, SAA2-SAA4, CAVIN2, HELZ2, CRP, PTX3, UQCRC2, XRCC5, ITIH3, ITGA2, CETP, HSD17B12, ARL8A, GDA, BANF1, GSN, SERPINA5, MDH1, CTNNA2, SH3BGRL3, APOA2, APOA1, HSP90AB1, USP14, PABPC1, PCSK6, CFD, CALR, SAA2, CTSA, RPS15A, PCSK9, NID2, HFM1, ERMP1, TCN1, CNDP2, APP, F13B, RPL31, ATRN, VARS2, RUVBL1, ELANE, PGK1, PEBP1, C1R, C4BPB, RAB31, VASN, FGFBP2, NANP, FERMT3, RARRES2, FKBP1A, DYNC1H1, NIPSNAP3A, CCIN, FGB, MEMO1, POF1B, PLS3, FBLN1, ALAD, PKP3, CLTC, ENPP2, IGFBP2, BCAT1, TNXB, APOL1, AGO2, BBS12, KRT15, GP5, COL18A1, F13A1, C5, S100A8, PTPRD, NIM1K, ITGA2B, C1QB, BLMH, APOD, ACE, JCHAIN, PCK2, CPA6, ESAM, FGA, HSPH1, CPN2, RNASE3, ACAA2, HSPG2, GOLM1, ITIH1, PHB1, OLFM4, HP, CTSG, SPP2, GPNMB, ERAP2, CBR1, OIT3, C1QA, CANX, FABP6, TGFBI, ADGRV1, EIF3A, MACF1, PSMA3, GPR19, SOD1, RARS1, GGH, JAG1, CUL1, SERPINB5, TPT1, APOM, ACTG1, HSPA9, TGM1, FN1, ATP5F1A, CEP152, MUC5B, LCAT, CBLN4, CPA1, RPS11, CCT7, GKN1, ADAMTSL4, ALDOA, SERPINI1, DECR1, HEXB, TUBB4B, BPI, SHBG, LCP1, PTPRG, RAI2, MINPP1, ATP6V1A, C2, IL9R, MBD1, FSCN1, TREH, SERPINB12, ACAN, SLC25A5, KRT77, HSPA8, PGAM1, SPARCL1, HSPB1, SDCBP2, NR2E3, MMP9, RAB18, CD5L, PYGM, SERPINB1, PGD, ANGPT1, KRT1, PDZD4, PDIA6, KLKB1, FAH, BTD, KNG1, XRCC6, CASP14, RPL6, PIAS4, RPS4Y1, CRHBP, PAICS, VCL, SAA1, PNP, LUC7L2, TPRG1, EMILIN1, SCN1A, RPL4, CPS1, RBP4, ANXA8L1, PDIA3, QSOX1, HNRNPA3, MTA1, PSMA7, AZGP1, NCCRP1, IGFALS, CD14, RUSC1, GLO1, PEPD, ZNF185, ELOVL1, SCPEP1, ADGRG6, AP2A2, PRSS2, KRT20, SELENBP1, ITGB1, RTN4RL2, COMT, NAGLU, LAMB1, PRDX6, CPSF3, ARF5, HABP2, ITIH4, NME1, POSTN, TIPE3, F10, DMKN, ACY1, PSMD1, GSDMA, GLB1, CFL1, NCKAP5L, MGAT1, COL6A3, PLEC, VAPB, SACK1A, EEF1B2, RTTN, F11, GRM5, PLXNB1, DPYSL2, DHX34, APOA4, FCGR3A, CCDC102B, WARS1, SLC39A1, NUP153, HBD, MET, LECT2, RPL10A, HRG, ISLR, FBLN5, ALOX12B, CSNK2A2, IGF2R, ANXA5, PIP, C2CD4B, ROBO1, SERPING1, SUMO3, YWHAZ, SSC5D, ESM1, GGCT, VWF, NPEPPS, LRBA, CHGA, DDX3X, MMP10, FBN1, LAMB2, LGALS3, ZNF385B, CCDC88A, CLU, ERCC6, SERPINA3, LRP1, SERPINA7, PLG, SOD2, TKT, KLK6, GPX3, LDLR, ATP5PO, EFNA1, SERPINA6, RPL23A, NOTCH3, C1QC, RAP1B, LIPA, ARPC2, S100P, SQOR, PRG4, CES1, COPA, CALML5, ATP8A1, NEU2, APOC1, C7, IGFBP7, CNTFR, CTSV, SLC25A11, P4HB, C4BPA, KIF13B, LTF, JUP, ATP6V1C2, GLIPR2, JAKMIP3, CTSB, PPIAL4C, LGALSL, OSMR, IFNE, TPM3, MORC4, AADAC, PRDX2, MDH2, DSP, IL36G, XYLT2, DNM2, ATP5F1B, LRRC59, TRIM68, LSM3, SERPINB3, PAFAH1B1, FUCA1, F12, AK2, B2M, HYDIN, LMNA, HPR, AOC3, IVL, CYB5R2, HNRNPA1, ITLN1, CTBS, FAP, ARPC5, KLK10, CLEC3B, GMPPA, APEH, CHAD, APMAP, ROBO4, ABCA12, COLEC11, C4A, LAMA2, CCDC14, EML5, CD44, USP1, VAT1, PZP, TNC, HNRNPR, EHD4, C1S, OAF, PSMB5, KIT, KPNB1, MYH9, KRT10, PDCD6, ALB, RDX, CACNA1G, SERPINA1, MYL12A, FARP2, RAB7A, MAN1A1, CA1, MB, LRPPRC, MOB3A, HSP90B1, SELENOP, CALML3, CPE, PPL, VTN, RPL5, FAM20C, HSP90AA1, CEACAM7, ACOT12, DNASE1L2, DHX9, AHNAK2, HSPE1, RPS2, MELTF, CRKL, LEP, SPCS3, CFHR5, B4GAT1, ANKRD66, INHBC, PTGR2, AKR1C2, GOLGA8Q, VCP, CNPY3, ALDH2, LYZ, CKAP4, ANGPTL3, POP1, UBA1, AGT, RPL14, MUC6, BPIFB1, TCP1, RPL7, GDI2, HSPA4L, SERPINF2, PCDH9, CKMT1A, AMY2A, CTSD, CACYBP, COLEC12, ANXA4, PSTK, PGRMC1, EVPL, CDHR5, C8G, VNN1, MMP2, CFHR2, ETF1, SERPINE1, GAPDH, ART4, GNS, COMP, ACTN4, CNTN1, PDCD6IP, PAPLN, GLOD4, RAB25, CPSF1, CPQ, ABI3BP, RNPS1, AP4S1, HBA2, GK, TRAP1, APOB, VIM, NT5C3A, FGG, HAL, TSKU, LRG1, PROC, ARF3, DOCK8, NIT2, ORM2, PRRC1, BLVRB, CHIT1, PDLIM7, COL6A1, BZW2, CRACR2A, HNRNPK, PURA, PHB2, AHSG, WDR1, TMED10, G6PD, PSMB2, VDAC2, LMAN2, LTA4H, COL1A1, GSS, ABHD5, SERPINA10, HBB, FAM131C, A1BG, PIGR, MERTK, SNRPD3, RPS9, EEF2, RAF1, TRHDE, FLT4, NCAM1, EEF1G, KLK13, MMRN1, FH, ADAMTS13, KRT17, MTHFD1, PFN1, PSMA2, EGFR, CTNND1, AKR1B1, MYO15A, CACNA2D1, HGFAC, ITIH2, GOT2, APOH, LPA, APOA5, LTBP1

Column: 12967_2025_6203_MOESM3_ESM.xlsx-RNA-Table_S2_List_of_the_differentially_expressed_genes_in_PBMCs_of_patients_with_CAMR_and_CTR
Genes (78): EBI3, IFI27, STAT1, ANXA8L1, CXCL10, PRSS23, TIE1, CXXC4, BATF2, SYT15, SLC2A5, SPTLC2, DNM3, GPM6A, OAS2, NFE2L3, TMEM144, RRM2, LSM14B, TIAM1, COL13A1, CXCL11, EFHB, PARP9, C1QB, ANKRD22, ETV7, AKAP6, SLC25A43, IFIT3, PGLYRP1, IFI44L, LY6E, KLHDC7B, KIR2DL5A, GBP2, WNT5B, JUP, CHI3L1, IGFL2, PTK2, GGT5, C2, ZNF683, AGAP1, CXCL9, SLC4A10, C1QA, IFITM2, EPSTI1, AMOTL2, BFSP1, SRSF1, GBP1, GSTT2, OAS3, IRF7, IFITM3, OLFM4, PCLO, AGRN, HLA-DQA1, C1QC, FGFBP3, SLC1A7, SIGLEC1, BNIP3L, P2RX7, ARHGDIG, LCN2, IFI44, MAML2, NF2, PLEKHA7, XAF1, FOXJ1, SERPING1, SLC8A1
